Paper: PMC10106357
Gene lists read by software from the paper's tables and supplementary files (Rummagene). Names were converted to human gene symbols, whatever the organism studied; row order is not kept.

Column: v1.xml-Table_2-AntigenTarget
Genes (6): FOLH1, TNFRSF17, CD274, KLRK1, CD19, CD33
